Paper: PMC12009006
Source: Rummagene, which extracts columns of genes from supplementary tables. Genes are given as human symbols even where the study used another organism, and not in the table's order.

Column: v1.xml-Table_1-Guide
Genes (6): BAG6, C6orf47, CLIC1, GC, GPANK1, PRB3
